Paper: PMC8327752 (part 2 of 2)
Source: Rummagene, which extracts columns of genes from supplementary tables. Genes are given as human symbols even where the study used another organism, and not in the table's order.

Column: Table_1.XLSX-Supplementary_table_7-nodeName
Caption: them, 265 interacted with and co-expressed 2.33 neighboring nodes on average (Figure 3C and **Supplementary Table 9**)  Human PPI network  Click here for additional data file
Genes (1337): AAMP, ABCB10, ABCC4, ABHD3, ABLIM3, ACACA, ACAD10, ACBD3, ACBD6, ACP1, ACP2, ACSF2, ACSM2A, ACTG1, ACTL6A, ACTR10, ACTR6, ADAM10, ADAP1, ADAR, ADGRL4, ADIPOR1, ADIRF, ADNP, ADPRHL1, ADRB2, ADSL, ADSS2, AFF4, AFG2B, AFG3L2, AGPAT5, AGR2, AHCTF1, AHCY, AIP, AKIRIN1, ALDOA, ALYREF, AMT, ANAPC5, ANGPTL4, ANKMY2, ANKRD33, ANLN, ANO6, AOC3, AP3B1, AP3D1, AP3M1, AP3S1, APEX1, APIP, APP, APPL2, ARAP1, ARF1, ARFGEF2, ARHGDIA, ARIH1, ARL2BP, ARL6IP4, ARL8B, ARMC10, ARPC1A, ARPC1B, ARPC3, ARPC4, ARRB1, ARV1, ASF1A, ASH2L, ASL, ASPM, ASXL2, ATAD2, ATAD3A, ATF5, ATF6, ATG2A, ATG9A, ATL2, ATOH8, ATP1B1, ATP2C1, ATP5F1C, ATP5PB, ATP6AP2, ATP6V1A, ATRN, AURKA, AURKB, AVPI1, B3GALT6, B4GALT1, BAIAP2L1, BARD1, BBX, BCAT1, BCCIP, BCKDK, BCL2L12, BID, BLCAP, BLOC1S4, BMI1, BOLA3, BPNT1, BPNT2, BRIX1, BRPF3, BSDC1, BST2, BTBD1, BTBD3, BTF3, BTF3L4, BUB1, BUB3, BZW2, C10orf88, C11orf24, C12orf57, C17orf58, C19orf53, C1QBP, C1orf115, C1orf50, C2orf42, C4BPA, C5orf24, C6orf89, C7orf25, C9, CAB39, CALCRL, CANT1, CANX, CAP2, CAPRIN1, CARS1, CASK, CAV1, CBX1, CBX3, CBX4, CCDC117, CCDC12, CCDC167, CCDC34, CCNA2, CCNB1, CCNB2, CCNC, CCND1, CCNF, CCT2, CCT3, CCT6A, CCT8, CCZ1B, CD2AP, CD46, CD58, CD63, CD9, CDC123, CDC20, CDC23, CDC25B, CDC42SE1, CDC42SE2, CDC45, CDC50A, CDC5L, CDC7, CDCA3, CDCA5, CDH13, CDHR2, CDK14, CDK4, CDK9, CDKN3, CDT1, CDV3, CENPA, CENPF, CENPN, CENPW, CEP350, CEP55, CERS4, CES4A, CFHR4, CHAF1B, CHAMP1, CHD9, CHEK2, CHMP1A, CHMP1B, CHMP2A, CHMP2B, CHMP5, CHPF, CISH, CKAP2L, CKLF, CKS1B, CKS2, CLASP2, CLDN1, CLEC3B, CLIC1, CLN3, CLTA, CMTR2, CNIH1, CNNM3, CNOT2, CNOT6, CNOT7, CNPPD1, CNPY3, CNST, COA6, COMMD1, COMMD10, COMMD2, COMT, COMTD1, COP1, COPA, COPB2, COPE, COPS6, COQ10B, COX20, CPE, CPNE3, CPOX, CPQ, CREBRF, CREBZF, CRIM1, CRK, CRY2, CS, CSE1L, CSNK1D, CSNK2A1, CSRNP1, CSTF2, CTDSP2, CTNNAL1, CTSC, CTSV, CTSZ, CWC27, CWF19L1, CXCL2, CYB5R3, CYGB, CYP27A1, CYP3A5, CYRIB, DAP3, DARS2, DCAF5, DCAF7, DCAKD, DCBLD1, DCUN1D3, DDOST, DDX1, DDX21, DDX28, DDX46, DDX60, DEK, DEPDC1B, DEPTOR, DERL1, DESI2, DHDH, DHFR, DHX15, DHX29, DIAPH1, DLAT, DLD, DLGAP5, DLST, DMAC2, DNAJA2, DNAJB11, DNAJB6, DNAJC17, DNAJC9, DNM1L, DOK4, DONSON, DPM1, DPY19L4, DR1, DSN1, DSTN, DTL, DTX1, DUS2, DUSP12, DUSP5, DUT, DVL3, DYM, DYNC1I2, DYNLL1, DYRK1A, E2F2, E2F5, ECT2, EDRF1, EEF1A1, EEF1B2, EEF1D, EEF1G, EFNB2, EFR3A, EFTUD2, EGLN1, EID2, EIF1, EIF2S1, EIF2S3, EIF3CL, EIF3F, EIF3H, EIF3L, EIF3M, EIF4A3, EIF4G2, EIF4H, ELF1, ELMO3, ELOC, ELOVL5, ELP3, EMC9, ENKD1, ENO1, ENOPH1, ENPP2, ENPP4, ENSA, ENY2, EP300, EPOP, EPRS1, ERF, ERH, ERICH5, ERLEC1, ERO1B, ESM1, ETV6, EXOSC1, EXOSC6, F12, F5, F7, FAAP20, FABP1, FADD, FADS1, FAF2, FAM107B, FAM111A, FAM114A1, FAM168B, FAM216A, FAM217B, FAM222A, FAM32A, FAM3A, FAM3C, FAM76B, FAM89B, FANCE, FANCG, FANCI, FBXO31, FBXW5, FCSK, FEM1C, FEN1, FERMT2, FIRRM, FKBP1A, FMO5, FNTA, FOXD2, FOXM1, FOXRED1, FRAT2, FRG1, FRK, FSAF1, FTH1, FUBP3, FXR1, G3BP2, G6PD, GAA, GABARAPL1, GAPDH, GAS2L3, GAS6, GASK1B, GATAD2B, GBA1, GCC1, GCNT3, GFOD2, GFPT1, GFRA2, GGCT, GGH, GINS2, GINS4, GJA1, GJB1, GLMP, GLRX3, GM2A, GMCL1, GMFB, GMPS, GNA13, GNG10, GNG12, GNL1, GNL3, GNPAT, GNPTG, GOLIM4, GOLM2, GOLPH3, GOLPH3L, GOLT1B, GPAA1, GPBP1, GPHRA, GPHRB, GPNMB, GPSM2, GRAMD4, GSKIP, GYG2, H2AC19, H2AC21, H2AC6, H2AZ1, H2BC12, H2BC5, H3-3A, H4C3, HACD3, HADHA, HADHB, HDAC6, HDHD2, HEATR1, HECTD3, HHEX, HIF1A, HILPDA, HIVEP2, HJURP, HJV, HK3, HLTF, HMBS, HMGB2, HMGN1, HMGN4, HMMR, HNF4G, HNRNPA0, HNRNPA2B1, HNRNPA3, HNRNPAB, HNRNPH1, HNRNPH2, HNRNPK, HNRNPM, HNRNPR, HOOK1, HPRT1, HSBP1, HSP90AA1, HSPA14, HSPD1, HSPE1, IARS2, IDI1, IER2, IFIT3, IFT20, IFT74, IGBP1, IGF2BP3, IGFBP4, IK, IL1R2, ILF2, ILF3, INTS2, IPO13, IPO5, IPO9, IREB2, IRF2BP2, IRF2BPL, ISCA1, ISOC2, ITGAV, ITGB1, ITGB1BP1, ITM2B, ITPKA, IVNS1ABP, IWS1, JAK1, JDP2, JKAMP, JMJD1C, JPT1, JTB, JUND, KANK2, KATNA1, KCTD3, KDELR2, KDELR3, KHDRBS1, KIAA0232, KIDINS220, KIF11, KIF13B, KIF15, KIF1B, KIF20A, KIF20B, KIF3B, KIFC1, KLB, KLHDC4, KLHL12, KLHL20, KLHL21, KLHL36, KLHL9, KNTC1, KPNA2, KPNA3, KPNB1, KRT10, KRT8, L2HGDH, LACTB, LAGE3, LAMB2, LAMP2, LAMTOR2, LANCL1, LAPTM4B, LBR, LECT2, LEO1, LETMD1, LGR4, LITAF, LLPH, LMF2, LMNB2, LMNTD2, LPGAT1, LRATD2, LRP11, LRP3, LRP5, LRRC42, LRRC57, LSM12, LSM2, LTAP1, LTV1, LYPLA1, LYPLAL1, LYSET, LYSMD2, LYZ, MACROH2A1, MAD2L1BP, MAEA, MAL2, MAN1B1, MANBAL, MAP3K20, MAP4K4, MAPK1IP1L, MAPK6, MAPRE3, MAT2B, MATR3, MBD3, MCM2, MCM3, MCM4, MCM5, MCM6, MCOLN1, MCRIP2, MCTS1, MDC1, ME2, MED16, MED30, MELK, MEP1A, MESP1, METAP1, METTL3, MEX3C, MFF, MFN2, MGAT1, MGAT2, MGAT4B, MGLL, MGME1, MICB, MIF, MIF4GD, MITD1, MKRN2, MLH1, MLLT10, MMAA, MORF4L1, MORF4L2, MPC2, MRPL18, MRPL2, MRPL24, MRPL33, MRPL45, MRPL50, MRPL9, MRPS10, MRPS2, MRPS21, MRPS23, MRPS27, MRPS35, MSH6, MSL3, MST1, MTCH1, MTDH, MTERF3, MTMR7, MTREX, MXD3, MYL5, MYL6B, MYLIP, MYO5C, MYO6, MZT1, NAA50, NABP2, NACA, NADK, NAGLU, NAMPT, NAV2, NAXE, NCAPD2, NCAPG, NCKAP1, NCKAP5L, NCSTN, NDC80, NDRG1, NDUFA13, NDUFA5, NDUFAF6, NDUFB10, NDUFB5, NDUFV2, NEB, NECAB2, NECTIN2, NEK2, NEK6, NFE2L1, NFE2L2, NFKBIA, NFU1, NFXL1, NGRN, NIF3L1, NIFK, NME1, NME1-NME2, NOA1, NOCT, NOL11, NOL7, NOLC1, NOMO1, NOMO3, NOP14, NPTN, NRAS, NRCAM, NRP1, NSA2, NSUN6, NT5C3A, NT5DC2, NUP107, NUP133, NUP153, NUP160, NUP205, NUP37, NUP42, NUP54, NUP85, NUP93, NUSAP1, ODC1, OGT, OIP5, ONECUT1, OPN3, ORC3, ORMDL3, OSBPL9, OSGIN2, OTUD6B, OXA1L, OXER1, P4HA2, PABIR2, PABPC4, PACSIN1, PACSIN3, PAF1, PANK2, PAPSS1, PAQR4, PARP1, PAXIP1, PBK, PC, PCBP1, PCLAF, PCMT1, PCMTD2, PCNT, PCNX4, PCSK9, PDCD2, PDCD2L, PDCD6, PDIA6, PDLIM5, PDRG1, PDSS1, PDZK1, PEF1, PELI1, PEX11A, PEX11B, PEX2, PFKFB4, PGAM1, PGAM4, PGM3, PGRMC2, PHPT1, PIGB, PIGC, PIGM, PIGQ, PIGT, PIGY, PIK3CB, PIP4P1, PKM, PLCB1, PLCG2, PLD1, PLEKHA4, PLPP1, PLPP5, PLS1, PLS3, PMF1, PMPCA, PNO1, PNPLA2, PNPLA6, POC1A, POGK, POLA1, POLA2, POLD1, POLE, POLE2, POLQ, POLR1E, POLR1H, POLR2B, POLR2J2, PPA1, PPARGC1A, PPFIBP2, PPIA, PPIAL4A, PPM1D, PPP1CC, PPP1R2, PPP2R2A, PPP2R3C, PPP4C, PPTC7, PRC1, PRICKLE2, PRICKLE4, PRIM1, PRKCI, PRMT1, PRMT3, PRPF19, PRPSAP1, PRRC1, PRRC2A, PRRC2C, PRUNE1, PRXL2B, PSD4, PSMA1, PSMA4, PSMA6, PSMB4, PSMC4, PSMC6, PSMD10, PSMD14, PSMD2, PSMD4, PSMD7, PSMD8, PSME4, PSMG2, PSPH, PTBP3, PTEN, PTGES2, PTGES3, PTGR3, PTPMT1, PTPN12, PTTG1, PTTG1IP, PUDP, PUM1, PUM2, PUS3, PUSL1, QTRT1, R3HCC1, RAB11FIP2, RAB13, RAB17, RAB21, RAB22A, RAB29, RAB3GAP2, RAB4A, RAB5A, RAB5IF, RABAC1, RAD51AP1, RALY, RAN, RANBP1, RAP2A, RBBP5, RBBP7, RBIS, RBM12, RBM15, RBM23, RBM34, RBM47, RBM4B, RBMX, RCN2, RDH10, RDH11, RDH16, REEP5, RETREG3, RFC4, RGS5, RHBDD2, RHEB, RHOBTB3, RHPN2, RIC8B, RIOK2, RIOK3, RIPK1, RIPK4, RMI2, RNASEH2A, RNF103, RNF115, RNF128, RNF14, RNF26, RNFT1, RNFT2, RO60, RP2, RPL10A, RPL12, RPL15, RPL17, RPL19, RPL24, RPL27, RPL27A, RPL30, RPL31, RPL35A, RPL38, RPL39L, RPL41, RPL6, RPLP0, RPLP1, RPRD1A, RPRD1B, RPRD2, RPS11, RPS12, RPS13, RPS15A, RPS17, RPS2, RPS20, RPS21, RPS26, RPS27, RPS27A, RPS29, RPS3, RPS4X, RPS5, RPS6, RPS8, RPS9, RPSA, RPUSD4, RRAGD, RRAS2, RRBP1, RRM1, RRP15, RSAD1, RTCA, RTRAF, S1PR1, SAA4, SACK1D, SAE1, SCAF11, SCAMP3, SCAP, SCN9A, SCNM1, SDC2, SDCBP, SDE2, SDHAF2, SEC11A, SEC11C, SEC23B, SEC23IP, SEC31A, SELENOO, SELENOW, SEPHS1, SERP1, SERPINA10, SERPINB1, SERPINF2, SERPING1, SERTAD1, SESN2, SESTD1, SET, SF3B4, SF3B6, SFN, SFXN4, SH3BGRL2, SHFL, SHOC2, SIDT2, SIL1, SIN3A, SIPA1, SKA1, SKIC3, SKP2, SLBP, SLC11A2, SLC13A5, SLC1A4, SLC25A11, SLC25A18, SLC25A23, SLC25A28, SLC25A3, SLC25A38, SLC25A39, SLC25A43, SLC25A5, SLC2A8, SLC33A1, SLC35B1, SLC35E1, SLC35E3, SLC35F5, SLC35H1, SLC36A4, SLC38A2, SLC39A1, SLC39A10, SLC39A3, SLC39A5, SLC41A3, SLC43A1, SLC43A3, SLC44A1, SLC44A3, SLC50A1, SMARCA2, SMARCC1, SMARCE1, SMC3, SMIM11, SMS, SMUG1, SNRNP200, SNRNP40, SNRPB, SNRPC, SNRPF, SNRPG, SNRPN, SNU13, SNURF, SNX13, SNX2, SNX3, SOD2, SOWAHA, SPARCL1, SPATA13, SPATA2L, SPATS2, SPATS2L, SPDL1, SPIN4, SPRY2, SPTBN1, SQLE, SRP9, SRSF2, SS18L2, SSR1, SSR3, ST6GALNAC6, STAB1, STAM, STAMBP, STARD7, STAU2, STC2, STIL, STK38, STRBP, STRN3, STT3A, STT3B, STXBP3, SUMO2, SUMO3, SUN1, SUPT16H, SWAP70, SYMPK, SYNCRIP, SYPL1, SYTL4, TACC3, TADA1, TAF2, TAF7, TAF9, TARBP1, TATDN1, TAX1BP1, TBC1D31, TBCE, TBL1X, TBL1XR1, TBL2, TCEA1, TCF12, TCF25, TCP1, TEDC2, TENT2, TENT5A, TFB1M, TFB2M, TFDP1, TFG, TFRC, TGFBR2, THAP12, THEM6, THOC7, TIAL1, TIGD7, TIMELESS, TIMM8B, TIPRL, TJP1, TK1, TLCD1, TLE2, TM9SF1, TM9SF2, TMC6, TMCO1, TMED10, TMED2, TMED5, TMED7, TMEM106C, TMEM107, TMEM120A, TMEM131, TMEM141, TMEM14C, TMEM160, TMEM209, TMEM219, TMEM222, TMEM237, TMEM263, TMEM47, TMEM53, TMEM63B, TMEM86B, TMEM8B, TMEM9, TMUB1, TMX2, TNFRSF1B, TOM1L1, TOMM20, TOMM40, TOMM40L, TOMM6, TOP2A, TOP2B, TOPBP1, TOR1AIP1, TOR1AIP2, TOR1B, TOR3A, TOX3, TPCN2, TPM1, TPX2, TRAM1, TRAPPC11, TRAPPC2L, TRAPPC6A, TRIAP1, TRIB1, TRIM24, TRIM28, TRIM47, TRIP13, TRMT13, TRMT5, TROAP, TRUB2, TSC22D1, TSEN15, TSLIG3A, TSN, TSNAX, TSPAN3, TSPAN33, TTC13, TTC38, TTF2, TTK, TUBA1B, TUBA3D, TUBB, TUBG1, TUFT1, TXNDC11, TXNDC5, TXNRD1, TYMS, TYRO3, UBA3, UBA5, UBA7, UBALD1, UBAP2, UBAP2L, UBE2A, UBE2C, UBE2H, UBE2T, UBXN2B, UCK2, UFC1, UGGT1, UGT1A10, UGT1A6, UGT1A7, UGT1A9, UGT2A3, UHRF1, UNC50, UPF1, UQCC2, UQCRH, UQCRHL, URI1, USF2, USP3, UTP6, VAMP8, VARS2, VAV2, VBP1, VDAC1, VIRMA, VMA12, VPS35, VPS45, VPS4B, VPS72, VPS9D1, VRK1, WAC, WAPL, WASHC5, WDFY1, WDR1, WDR12, WDR26, WDR45B, WDR83OS, WDSUB1, WRNIP1, XAB2, XBP1, XK, XPO1, XPO5, XPOT, XRCC5, YBX1, YEATS2, YEATS4, YME1L1, YPEL3, YPEL5, YWHAG, YWHAQ, ZBED5, ZBTB44, ZC2HC1C, ZC3H15, ZCCHC9, ZCWPW1, ZFAND1, ZFAND6, ZFP36L2, ZFYVE19, ZFYVE26, ZMPSTE24, ZMYND19, ZNF12, ZNF140, ZNF18, ZNF217, ZNF25, ZNF256, ZNF277, ZNF512, ZNF524, ZNF679, ZNF746, ZNF791, ZNF875, ZNG1E, ZYG11B

Column: Table_1.XLSX-Supplementary_table_9-V1
Caption: them, 265 interacted with and co-expressed 2.33 neighboring nodes on average (Figure 3C and **Supplementary Table 9**)  Human PPI network  Click here for additional data file
Genes (193): ACP1, ACTG1, ACTR10, ANAPC5, ANKMY2, AP3S1, APEX1, ARPC1B, ARPC3, ARPC4, ASPM, ATP5F1C, ATP5PB, ATP6V1A, AURKA, AURKB, BARD1, BUB1, CCNA2, CCNB1, CCNB2, CCNF, CD63, CDC20, CDC23, CDC5L, CDC7, CDCA5, CDK4, CDK9, CDT1, CENPA, CHEK2, CHMP1A, CHMP1B, CKS2, CLASP2, CRIM1, CRK, CRY2, CSNK2A1, DDX1, DDX21, DDX28, DHX15, DLGAP5, DTL, DUT, DYNLL1, ECT2, EEF1A1, EIF2S1, EIF3CL, EIF3F, EIF3L, EIF4A3, EIF4G2, ENSA, EP300, EXOSC1, FAM114A1, FOXM1, FTH1, FUBP3, FXR1, GABARAPL1, GAS2L3, GNL3, GPSM2, H4C3, HJURP, HMMR, HNRNPA0, HNRNPH2, HNRNPK, HNRNPM, HSP90AA1, HSPD1, ILF2, ILF3, ITGB1, JAK1, KHDRBS1, LEO1, LGR4, LSM12, MACROH2A1, MAPK6, MATR3, MCM2, MCM3, MCM4, MCM5, MCM6, MEX3C, MORF4L1, MORF4L2, MRPS27, MSH6, MXD3, NCAPD2, NCAPG, NDC80, NEK2, NME1-NME2, OIP5, PARP1, PBK, PCBP1, PDCD6, PDIA6, PIK3CB, POLR2B, PPA1, PPM1D, PPP1CC, PPP2R2A, PRMT1, PSMC4, PSMC6, PSMD10, PTGES3, PTTG1, RANBP1, RBBP5, RBMX, RFC4, RIOK2, RIOK3, RPL10A, RPL12, RPL17, RPL19, RPL24, RPL27, RPL27A, RPL30, RPL31, RPL35A, RPL38, RPL6, RPLP0, RPS11, RPS12, RPS13, RPS15A, RPS17, RPS2, RPS20, RPS26, RPS27, RPS27A, RPS29, RPS3, RPS4X, RPS5, RPS6, RPS8, RPS9, SDCBP, SIN3A, SLC11A2, SLC25A3, SLC25A5, SNRPB, STAM, STAMBP, SUMO2, SUMO3, SYNCRIP, TACC3, TAF9, TFDP1, TIAL1, TK1, TMED2, TMED7, TPX2, TRIM28, TRIP13, TUBA1B, TYMS, UBE2C, UGT1A10, UGT1A9, UHRF1, USF2, VPS4B, XBP1, XRCC5, YBX1, YME1L1, ZNF746

Column: Table_1.XLSX-Supplementary_table_9-V2
Caption: them, 265 interacted with and co-expressed 2.33 neighboring nodes on average (Figure 3C and **Supplementary Table 9**)  Human PPI network  Click here for additional data file
Genes (177): ACTG1, AP3M1, APEX1, APP, ARAP1, ARL6IP4, ARPC3, ASPM, ATP5F1C, ATP5PB, ATP6V1A, AURKA, AURKB, BRIX1, CARS1, CCNA2, CCNB1, CCNB2, CD2AP, CD63, CD9, CDC20, CDT1, CENPA, CENPF, CEP55, CHMP1A, CHMP1B, CHMP2B, CHMP5, CKS2, CSE1L, CSNK2A1, DDX21, DLGAP5, DSN1, ECT2, EEF1A1, EEF1B2, EEF1G, EIF2S1, EIF3F, EIF4G2, EIF4H, ENSA, FEN1, FOXM1, FRK, FUBP3, GAA, GLRX3, H4C3, HDAC6, HIF1A, HMMR, HNRNPH2, HNRNPK, HNRNPM, HSP90AA1, HSPD1, HSPE1, ILF2, ILF3, IREB2, JAK1, KIF11, KIF1B, KIF20A, KIFC1, KPNA2, MAD2L1BP, MATR3, MCM2, MCM3, MCM4, MCM6, MITD1, MORF4L2, MRPL24, MRPL50, MRPS35, NCAPG, NDC80, NDUFB5, NEB, NEK2, NUP93, NUSAP1, OIP5, PBK, PC, PCBP1, PDLIM5, PIK3CB, POLD1, PPA1, PRC1, PSMA1, PSMA6, PSMC4, PSMD7, PTGES3, RALY, RAN, RBBP5, RBM12, RFC4, RPL10A, RPL12, RPL15, RPL17, RPL19, RPL24, RPL27, RPL27A, RPL30, RPL31, RPL35A, RPL38, RPL6, RPLP0, RPS11, RPS12, RPS13, RPS15A, RPS17, RPS2, RPS20, RPS26, RPS27, RPS27A, RPS29, RPS3, RPS4X, RPS5, RPS6, RPS8, RPS9, RRAS2, SDCBP, SDHAF2, SEC31A, SF3B4, SFN, SKA1, SLC25A3, SLC25A5, SNRPB, SNRPG, SPTBN1, STAM, STRBP, SUMO2, SYNCRIP, TACC3, TAF9, TM9SF1, TM9SF2, TMED10, TMED2, TOP2A, TPX2, TRIAP1, TRIP13, TTK, TUBA1B, TUBB, UBE2A, UBE2C, UBE2T, UFC1, UGT1A7, UGT1A9, VDAC1, VPS4B, YBX1, YME1L1
